Paper: PMC7488040
Gene lists read by software from the paper's tables and supplementary files (Rummagene). Names were converted to human gene symbols, whatever the organism studied; row order is not kept.

Column: 13046_2020_1659_MOESM1_ESM.docx-0-Genes
Caption: as the internal control. Primer sequences used for amplification were listed in Additional file **1**  Additional file 1: Table S1. Sequences of primers used for Real-time quantitative PCR
Genes (7): DDIT3, GAPDH, MMP9, MYC, NEK2, WNT1, WNT4
